Source: Rummagene, which extracts columns of genes from supplementary tables. Genes are given as human symbols even where the study used another organism, and not in the table's order.

Genes (59): BLNK, RBCK1, SLC24A4, USP6NL, ABCA7, TSPOAP1, ANK3, CTSB, ICA1, CASS4, RHOH, SORL1, SPPL2A, BIN1, PLCG2, SIGLEC11, SEC61G, GRN, SPDYE3, IL34, TSPAN14, SNX1, UMAD1, RASGEF1C, CR1, ADAM17, CLNK, EPDR1, PRDM7, UNC5CL, LILRB2, ADAMTS1, TNIP1, MS4A4A, SCIMP, ABCA1, BCKDK, WNT3, PLEKHA1, ACE, HS3ST5, EED, MYO15A, APOE, TMEM106B, CTSH, MME, INPP5D, APP, TPCN1, CD2AP, SHARPIN, EPHA1, PRKD3, ANKH, COX7C, FERMT2, CLU, SPI1
Column: glad224_suppl_supplementary_material.docx-0-gene

Genes (68): EPHA1, PLCG2, APP, COX7C, FOXF1, ANK3, BIN1, ABCA7, CTSH, SLC2A4RG, ADAM17, BCKDK, SHARPIN, CTSB, PRKD3, SPI1, HLA-DQA1, SNX1, SORL1, ABCA1, CLNK, TNIP1, SEC61G, WNT3, SIGLEC11, APH1B, FERMT2, MS4A4A, TMEM106B, ICA1, SPDYE3, MYO15A, EED, ACE, APOE, CASS4, UMAD1, DOC2A, MME, LILRB2, GRN, IL34, PTK2B, RBCK1, SLC24A4, SCIMP, ANKH, TREM2, USP6NL, MINDY2, BLNK, ADAMTS1, RHOH, SPPL2A, TSPOAP1, RASGEF1C, INPP5D, UNC5CL, CLU, PRDM7, TSPAN14, CR1, CD2AP, EPDR1, PLEKHA1, MAF, TPCN1, HS3ST5
Column: glad224_suppl_supplementary_material.docx-1-gene

Paper: PMC10851673
